Source: Rummagene, which extracts columns of genes from supplementary tables. Genes are given as human symbols even where the study used another organism, and not in the table's order.

Genes (6): USP7, PARP1, PRMT3, PRMT6, PRMT1, HIPK2
Column: 18_2025_Article_6011.nxml-Table_2-Kinase_or_enzyme

Paper: PMC12852536
